Paper: PMC11452211 (part 7 of 9)
Source: Rummagene, which extracts columns of genes from supplementary tables. Genes are given as human symbols even where the study used another organism, and not in the table's order.

Column: 41467_2024_52826_MOESM4_ESM.xlsx-S5-Unnamed_139
Genes (9): DDX5 BPTF PNRC1 GLCCI1 PNISR UTRN SON ATRX CFLAR

Column: 41467_2024_52826_MOESM4_ESM.xlsx-S5-Unnamed_140
Genes (36): KIF20B CDCA3 CENPF KPNA2 CDCA8 DLGAP5 CDC20 CKS2 UBE2C SMC4 ZWINT CDK1 KIF23 CCNB2 ECT2 KNSTRN NUF2 TACC3 PRC1 GTSE1 NUSAP1 MKI67 TPX2 AURKB KIF2C CCNB1 HMMR ARL6IP1 HMGB2 BIRC5 TOP2A PLK1 CCNA2 ASPM CENPE UBE2T

Column: 41467_2024_52826_MOESM4_ESM.xlsx-S5-Unnamed_141
Genes (12): CDCA4 ORC6 CENPU CDK1 CENPM ZWINT RAD51AP1 RRM2 CDCA5 UBE2T PKMYT1 HMGB2

Column: 41467_2024_52826_MOESM4_ESM.xlsx-S5-Unnamed_143
Genes (6): DST ATAD5 H1-4 H1-2 H1-5 MACF1

Column: 41467_2024_52826_MOESM4_ESM.xlsx-S5-Unnamed_148
Genes (5): PPIB HYOU1 SDF2L1 MANF HERPUD1

Column: 41467_2024_52826_MOESM4_ESM.xlsx-S5-Unnamed_151
Genes (6): SPARC COL6A3 FN1 COL1A1 COL1A2 COL3A1

Column: 41467_2024_52826_MOESM4_ESM.xlsx-S5-Unnamed_168
Genes (5): HERPUD1 TNFRSF17 IRF4 CD27 ITGB7

Column: 41467_2024_52826_MOESM4_ESM.xlsx-S5-Unnamed_173
Genes (49): ZWINT CCNB2 DEPDC1 AURKB CKAP2 UBE2C HMMR CENPF BIRC5 CKS2 CENPA KIF20B PBK H4C3 AURKA ASPM CDKN3 TOP2A GTSE1 NUSAP1 DLGAP5 SMC4 TACC3 ECT2 CENPE KIF2C KIF23 PLK1 KPNA2 HMGB2 PRC1 TUBA1B CDCA3 NUF2 CDK1 ARL6IP1 CCNB1 TPX2 CDCA8 CCNA2 CDC20 CENPW MAD2L1 STMN1 MKI67 UBE2T PTTG1 CKS1B KNSTRN

Column: 41467_2024_52826_MOESM4_ESM.xlsx-S5-Unnamed_174
Genes (31): MCM7 FEN1 CENPU UHRF1 USP1 ZWINT CDCA4 ASF1B ATAD2 TK1 MAD2L1 RAD51AP1 GMNN CDCA5 MCM6 H4C3 TYMS MCM2 TMEM106C CDK1 MYBL2 MCM4 RRM2 DUT DHFR CENPM RRM1 UBE2T PCNA HMGB2 SLBP

Column: 41467_2024_52826_MOESM4_ESM.xlsx-S5-Unnamed_175
Genes (34): SNRPG ANP32B H2AZ1 MCM7 HMGB2 SNRPE SUMO2 SIVA1 HNRNPA2B1 NUCB2 MIF TUBB TUBA1B LSM4 UQCRQ YBX1 NME1 HSPE1 SLC25A5 TK1 ERH STMN1 PCNA NAA38 SNRPD1 TYMS CKS1B DUT HMGN1 ANAPC11 H4C3 SNRPB COX8A HSPD1

Column: 41467_2024_52826_MOESM4_ESM.xlsx-S5-Unnamed_176
Genes (8): ATAD2 SUZ12 H1-2 H1-4 SMC1A SMARCA5 H1-5 MT-ND6

Column: 41467_2024_52826_MOESM4_ESM.xlsx-S5-Unnamed_177
Genes (11): ID3 CDKN1A HSPH1 DDIT4 HSPA1A DNAJA1 ID2 TOB1 RHOB RASD1 IER3

Column: 41467_2024_52826_MOESM4_ESM.xlsx-S5-Unnamed_178
Genes (10): GPI S100A10 SLC3A2 MT2A LGALS3 SLC16A3 ENO1 VIM DDIT4 FAM162A

Column: 41467_2024_52826_MOESM4_ESM.xlsx-S5-Unnamed_179
Genes (8): MTHFD2 ATF4 EIF1B PSAT1 WARS1 HSPA9 SLC3A2 DDIT4

Column: 41467_2024_52826_MOESM4_ESM.xlsx-S5-Unnamed_180
Genes (30): EIF4A3 PSMB1 NDUFA9 PRMT1 SLC3A2 XRCC6 POLR2G PSMB3 CDC123 PRDX2 PSME2 CCNB1 PSMA4 GSTO1 DPM1 EIF4A1 NUP37 PSMC4 PCMT1 ILF2 PRDX1 PSMB6 PSMA3 TUBB4B SNRPB2 RTCB IMPDH2 DDX39A ECH1 CCT8

Column: 41467_2024_52826_MOESM4_ESM.xlsx-S5-Unnamed_182
Genes (7): SLC3A2 PIGT CLU APLP2 APP CTSL GGH

Column: 41467_2024_52826_MOESM4_ESM.xlsx-S5-Unnamed_183
Genes (10): FBL APEX1 NME1 AHCY IMPDH2 SRM EIF3M CCNG1 ABHD14B CCDC85B

Column: 41467_2024_52826_MOESM4_ESM.xlsx-S5-Unnamed_185
Genes (5): CDKN1A IGFBP6 LGALS1 VIM MT2A

Column: 41467_2024_52826_MOESM4_ESM.xlsx-S5-Unnamed_186
Genes (18): CLIC1 SH3BGRL3 HSPB1 S100A6 RHOC PLP2 LGALS1 CRIP1 ANXA2 S100A10 S100A4 EZR STMN1 S100A11 ISG15 VIM LGALS3 TMSB4X

Column: 41467_2024_52826_MOESM4_ESM.xlsx-S5-Unnamed_189
Genes (5): WARS1 PSMB8 BST2 ISG15 MX1

Column: 41467_2024_52826_MOESM4_ESM.xlsx-S5-Unnamed_190
Genes (7): CD9 ISG15 MT2A S100A10 CLU LGALS1 CALM2

Column: 41467_2024_52826_MOESM4_ESM.xlsx-S5-Unnamed_192
Genes (23): DDX21 HSPD1 LDHB ENO1 SRM RUVBL1 NOP16 DKC1 DCTPP1 NME1 SNRPD1 CCT2 PRMT1 HSPE1 TIMM13 NHP2 EBNA1BP2 ODC1 FABP5 NUCLEOLIN CMSS1 C1QBP PA2G4

Column: 41467_2024_52826_MOESM4_ESM.xlsx-S5-Unnamed_193
Genes (27): TIMM8B NME1 LSM7 NDUFA12 NOP10 UQCR10 NDUFA7 LGALS1 NDUFA1 NEDD8 NDUFS5 PFDN2 H3-3A NDUFC1 APRT TMEM258 PSMB3 SNRPG NDUFB1 COX6B1 NDUFS6 ROMO1 NDUFAB1 UBL5 NHP2 NDUFB2 SNRPD2

Column: 41467_2024_52826_MOESM4_ESM.xlsx-S5-Unnamed_194
Genes (5): GEM DDX21 IER3 CDKN1A PHLDA1

Column: 41467_2024_52826_MOESM4_ESM.xlsx-S5-Unnamed_197
Genes (7): ID3 VIM PSAT1 CLU ITM2C CD9 MT2A

Column: 41467_2024_52826_MOESM4_ESM.xlsx-S5-Unnamed_202
Genes (5): DHCR24 FABP5 LAMP3 HOPX SCD

Column: 41467_2024_52826_MOESM4_ESM.xlsx-S5-Unnamed_204
Genes (8): FBXO7 MPC2 HMBS ANK1 CAST TMEM14C PRDX2 S100A6

Column: 41467_2024_52826_MOESM4_ESM.xlsx-S5-Unnamed_205
Genes (9): TMSB4X CD9 PKM VASP CCND3 TPM4 NRGN CLU LGALS1

Column: 41467_2024_52826_MOESM4_ESM.xlsx-S5-Unnamed_206
Genes (5): SRGN CST7 ITM2C BST2 HOPX

Column: 41467_2024_52826_MOESM4_ESM.xlsx-S5-Unnamed_209
Genes (6): MT2A LGALS1 DDIT4 FKBP5 S100A6 PLP2

Column: 41467_2024_52826_MOESM4_ESM.xlsx-S5-Unnamed_212
Genes (9): MCM6 ATAD2 MCM4 CDC45 DHFR CHAF1A CENPU CLSPN HELLS

Column: 41467_2024_52826_MOESM4_ESM.xlsx-S5-Unnamed_214
Genes (11): SUZ12 ZNF638 MSH6 ATAD2 KMT2A ZMYM4 SPEN SMC1A ATAD5 PHF3 SYNE2

Column: 41467_2024_52826_MOESM4_ESM.xlsx-S5-Unnamed_242
Genes (11): TTC3 ANKRD12 UTRN LUC7L3 ATRX HIPK2 KMT2A BPTF PNISR KMT2C ZBTB20

Column: 41467_2024_52826_MOESM4_ESM.xlsx-S5-Unnamed_243
Genes (8): MT-ND6 SENP6 SMCHD1 SYNE2 PHF3 ARGLU1 TRIM44 ASH1L

Column: 41467_2024_52826_MOESM4_ESM.xlsx-S5-Unnamed_244
Genes (5): MCL1 IRF1 SAT1 CCNL1 ZFP36

Column: 41467_2024_52826_MOESM4_ESM.xlsx-S5-Unnamed_253
Genes (10): IFI35 GBP2 MX1 TNFSF10 PSMB9 IFI44L STAT1 UBE2L6 GBP1 IFI44

Column: 41467_2024_52826_MOESM4_ESM.xlsx-S5-Unnamed_260
Genes (7): ZMYM2 PNRC1 BTG1 TXNIP ARHGEF7 KLF12 DOCK10

Column: 41467_2024_52826_MOESM4_ESM.xlsx-S5-Unnamed_265
Genes (5): CD44 SELL CD52 TSC22D3 ZFP36L2

Column: 41467_2024_52826_MOESM4_ESM.xlsx-S5-Unnamed_270
Genes (13): ANKRD12 TTC3 LUC7L3 BPTF PRRC2C AKAP9 DDX24 MT-ND6 PNISR UTRN KMT2C PNRC1 DDX5

Column: 41467_2024_52826_MOESM4_ESM.xlsx-S5-Unnamed_273
Genes (6): PAXBP1 SENP6 ARGLU1 RIF1 SMCHD1 PCM1

Column: 41467_2024_52826_MOESM4_ESM.xlsx-S5-Unnamed_274
Genes (5): IRF1 IER2 IER3 CCNL1 HSPA6

Column: 41467_2024_52826_MOESM4_ESM.xlsx-S5-Unnamed_297
Genes (6): ZMYND8 CD82 MPP1 ABCC4 ZEB2 SOX4

Column: 41467_2024_52826_MOESM4_ESM.xlsx-S5-Unnamed_300
Genes (6): ZBTB20 AKAP9 KMT2C LUC7L3 ATRX ANKRD12

Column: 41467_2024_52826_MOESM4_ESM.xlsx-S5-Unnamed_301
Genes (8): PBK TUBA1B H4C3 BIRC5 CENPW CDK1 HMGB2 CKS1B

Column: 41467_2024_52826_MOESM4_ESM.xlsx-S5-Unnamed_302
Genes (10): MCM2 SLBP TYMS USP1 CDK1 HMGB2 TK1 PCNA ASF1B H4C3

Column: 41467_2024_52826_MOESM4_ESM.xlsx-S5-Unnamed_303
Genes (26): ERH YBX1 HSPE1 HMGB2 TK1 PCNA H4C3 LSM4 UQCRQ TUBA1B CKS1B COX8A MIF SNRPG SUMO2 HSPD1 ANAPC11 SNRPD1 NME1 ANP32B NAA38 TUBB SNRPE TYMS SIVA1 H2AZ1

Column: 41467_2024_52826_MOESM4_ESM.xlsx-S5-Unnamed_304
Genes (6): H1-5 DST H1-2 MT-ND6 GOLIM4 H1-4

Column: 41467_2024_52826_MOESM4_ESM.xlsx-S5-Unnamed_305
Genes (11): ID3 FOS DDIT4 EGR1 HSPH1 SAT1 CDKN1A RASD1 HSPA1A HSPA1B RHOB

Column: 41467_2024_52826_MOESM4_ESM.xlsx-S5-Unnamed_306
Genes (8): ENO1 BNIP3L MT2A LGALS3 FAM162A VIM DDIT4 SLC3A2

Column: 41467_2024_52826_MOESM4_ESM.xlsx-S5-Unnamed_307
Genes (9): SQSTM1 MTHFD2 SLC3A2 DDIT4 NUPR1 XBP1 HSPA5 HSPA9 CEBPB

Column: 41467_2024_52826_MOESM4_ESM.xlsx-S5-Unnamed_308
Genes (11): PCMT1 TUBB4B PRDX1 HSPA5 GSTO1 ECH1 EIF4A3 XRCC6 SLC3A2 EIF4A1 CDC123

Column: 41467_2024_52826_MOESM4_ESM.xlsx-S5-Unnamed_309
Genes (6): PPIB SLC3A2 RRBP1 HSPA5 SDF2L1 MANF

Column: 41467_2024_52826_MOESM4_ESM.xlsx-S5-Unnamed_310
Genes (15): CTSL CLU SLC3A2 HSPA5 PSAP APLP2 LGALS3BP APP MAGED2 TIMP1 EPCAM GRN PPIB HEXB GGH

Column: 41467_2024_52826_MOESM4_ESM.xlsx-S5-Unnamed_311
Genes (6): AHCY SLC27A5 EIF3M NME1 CCDC85B SRM

Column: 41467_2024_52826_MOESM4_ESM.xlsx-S5-Unnamed_312
Genes (36): MYL9 PRSS23 COL4A1 VIM A2M COL1A2 CTSK TIMP1 FSTL1 COL4A2 COL6A1 FN1 IGFBP7 ID3 TIMP3 COL3A1 DCN TPM2 C1S TAGLN TGFBI COL6A2 MMP2 POSTN LGALS1 SPARC ACTA2 SERPING1 TPM1 COL1A1 LUM CALD1 COL6A3 IGFBP4 BGN C1R

Column: 41467_2024_52826_MOESM4_ESM.xlsx-S5-Unnamed_313
Genes (15): MT2A PLAUR FLNA ITGB1 TNFRSF12A IGFBP7 TGFBI FN1 VIM CDKN1A TPM1 SERPINE1 IGFBP6 LGALS1 PRSS23

Column: 41467_2024_52826_MOESM4_ESM.xlsx-S5-Unnamed_314
Genes (18): VIM IFI27 SH3BGRL3 PLP2 CLIC1 CRIP1 RHOC S100A4 TNFRSF12A ISG15 HSPB1 FLNA LGALS1 TMSB4X ANXA2 S100A11 LGALS3 S100A6

Column: 41467_2024_52826_MOESM4_ESM.xlsx-S5-Unnamed_315
Genes (15): TIMP1 CD74 GLUL FTH1 THBS2 IFIT3 C1R HTRA1 SERPINH1 DCN SERPINF1 SPARC C1S DST EGR1

Column: 41467_2024_52826_MOESM4_ESM.xlsx-S5-Unnamed_316
Genes (7): EGR1 NAMPT ZYX TNFRSF12A ANXA2 VIM IGFBP7

Column: 41467_2024_52826_MOESM4_ESM.xlsx-S5-Unnamed_317
Genes (13): C1R LAP3 BST2 SOD2 ISG15 MX1 IFI6 IFIT3 IFITM3 C1S CD74 IFI27 CXCL10

Column: 41467_2024_52826_MOESM4_ESM.xlsx-S5-Unnamed_318
Genes (16): CLU MT2A TMEM176B ISG15 CTSD CD74 C3 IFI6 LGALS3BP LGALS1 CD9 SERPING1 A2M IFITM3 C1R C1S

Column: 41467_2024_52826_MOESM4_ESM.xlsx-S5-Unnamed_319
Genes (5): CLDN7 FABP5 S100A8 MAL2 S100A9

Column: 41467_2024_52826_MOESM4_ESM.xlsx-S5-Unnamed_320
Genes (18): LDHB SRM NOP16 DCTPP1 C1QBP ENO1 NHP2 FABP5 EIF4EBP1 ODC1 SNRPD1 NME1 PA2G4 PPA1 NUCLEOLIN EBNA1BP2 HSPE1 HSPD1

Column: 41467_2024_52826_MOESM4_ESM.xlsx-S5-Unnamed_321
Genes (18): UQCR10 SNRPD2 NDUFC1 NDUFS6 NHP2 NDUFAB1 NDUFB2 LGALS1 TIMM8B ROMO1 COX17 H3-3A NDUFA1 SNRPG APRT NME1 ATOX1 PFDN2

Column: 41467_2024_52826_MOESM4_ESM.xlsx-S5-Unnamed_322
Genes (7): CDKN1A NAMPT PIM1 PLAUR LIF TNFRSF12A PHLDA1

Column: 41467_2024_52826_MOESM4_ESM.xlsx-S5-Unnamed_323
Genes (5): PRSS23 CLU SERPINF1 S100A9 C3

Column: 41467_2024_52826_MOESM4_ESM.xlsx-S5-Unnamed_325
Genes (11): IFITM3 CST3 MT2A ID3 IGFBP7 SPARC CD9 CLU APOE PLTP VIM

Column: 41467_2024_52826_MOESM4_ESM.xlsx-S5-Unnamed_328
Genes (5): HSPA2 RNASE1 SCD GSN SLC44A1

Column: 41467_2024_52826_MOESM4_ESM.xlsx-S5-Unnamed_331
Genes (7): NPC2 C3 MFSD2A S100A9 FABP5 RNASE1 SCD

Column: 41467_2024_52826_MOESM4_ESM.xlsx-S5-Unnamed_332
Genes (6): LGALS3 WIPI1 SNX10 TIMP2 APOE NBL1

Column: 41467_2024_52826_MOESM4_ESM.xlsx-S5-Unnamed_333
Genes (9): TMEM14C S100A6 BLVRB EPCAM APOE FCGRT HBA2 REXO2 MPC2

Column: 41467_2024_52826_MOESM4_ESM.xlsx-S5-Unnamed_334
Genes (12): PIM1 GSN SLC44A1 CD9 TMSB4X CLU LGALS1 PKM TPM4 TPM1 VASP FCER1G

Column: 41467_2024_52826_MOESM4_ESM.xlsx-S5-Unnamed_335
Genes (5): FOS SRGN BST2 CD74 LYZ

Column: 41467_2024_52826_MOESM4_ESM.xlsx-S5-Unnamed_339
Genes (11): CEBPB TGFBI S100A6 C1S GLUL BGN LGALS1 DDIT4 PLP2 C1R MT2A

Column: 41467_2024_52826_MOESM4_ESM.xlsx-S5-Unnamed_340
Genes (7): TIMP2 ISG15 PLAUR COL6A1 TNFRSF12A FLNB S100A4

Column: 41467_2024_52826_MOESM4_ESM.xlsx-S5-Unnamed_341
Genes (7): MT-ND6 ZBTB38 IRF4 HIPK2 NUCLEOLIN RRBP1 DST

Column: 41467_2024_52826_MOESM4_ESM.xlsx-S5-Unnamed_342
Genes (6): BDP1 ASH1L SYNE2 TRIM44 MACF1 SMCHD1

Column: 41467_2024_52826_MOESM4_ESM.xlsx-S5-Unnamed_343
Genes (5): SAT1 ZFP36 DDIT4 MCL1 SOCS3

Column: 41467_2024_52826_MOESM4_ESM.xlsx-S5-Unnamed_345
Genes (5): BTG1 DDIT4 SQSTM1 XBP1 TXNIP

Column: 41467_2024_52826_MOESM4_ESM.xlsx-S5-Unnamed_352
Genes (5): GLUL PNRC1 SOCS3 SESN3 TXNIP

Column: 41467_2024_52826_MOESM4_ESM.xlsx-S5-Unnamed_354
Genes (7): GBP2 GBP1 TAP1 PSMB9 B2M ISG20 PARP14

Column: 41467_2024_52826_MOESM4_ESM.xlsx-S5-Unnamed_360
Genes (5): BTG1 PNRC1 SESN3 TXNIP BAZ2B

Column: 41467_2024_52826_MOESM4_ESM.xlsx-S5-Unnamed_364
Genes (6): STOM BIN2 MAX TPM4 FERMT3 PIM1

Column: 41467_2024_52826_MOESM4_ESM.xlsx-S5-Unnamed_365
Genes (5): SELL ZFP36L2 CD52 NPDC1 TSC22D3

Column: 41467_2024_52826_MOESM4_ESM.xlsx-S5-Unnamed_370
Genes (7): LUC7L3 PRRC2C KMT2C CFLAR DDX5 PNISR PNRC1

Column: 41467_2024_52826_MOESM4_ESM.xlsx-S5-Unnamed_371
Genes (9): ARGLU1 PAXBP1 SENP6 ASH1L CLINT1 SMCHD1 SYNE2 CEP350 ZNF638

Column: 41467_2024_52826_MOESM4_ESM.xlsx-S5-Unnamed_372
Genes (9): CCNL1 IRF1 KLF6 SOCS3 JUNB NFKBIA MCL1 SAT1 ZFP36

Column: 41467_2024_52826_MOESM4_ESM.xlsx-S5-Unnamed_381
Genes (7): STAT1 IFI6 ISG15 TYMP GBP2 PARP14 OAS1

Column: 41467_2024_52826_MOESM4_ESM.xlsx-S5-Unnamed_383
Genes (5): ZC3H12A BIRC3 TNFAIP3 PFKFB3 ARID5B

Column: 41467_2024_52826_MOESM4_ESM.xlsx-S5-Unnamed_388
Genes (10): BTG1 ZMYM2 DOCK10 SESN3 PNRC1 MXD4 GLCCI1 ARHGEF7 TXNIP KLF12

Column: 41467_2024_52826_MOESM4_ESM.xlsx-S5-Unnamed_393
Genes (6): KLF6 TSC22D3 ICAM3 SELL NPDC1 CD44

Column: 41467_2024_52826_MOESM4_ESM.xlsx-S5-Unnamed_398
Genes (11): SON PNISR GLCCI1 PNRC1 LUC7L3 CFLAR ATRX CEP350 AKAP9 ANKRD12 DDX5

Column: 41467_2024_52826_MOESM4_ESM.xlsx-S5-Unnamed_405
Genes (10): MYDGF SRPRA HYOU1 DNAJB11 HM13 CALR TXNDC15 CRELD2 LMAN2 LMAN1

Column: 41467_2024_52826_MOESM4_ESM.xlsx-S5-Unnamed_414
Genes (7): NOP56 DDX21 MYC GPATCH4 NOP16 NOP58 BZW2

Column: 41467_2024_52826_MOESM4_ESM.xlsx-S5-Unnamed_416
Genes (8): DDX21 ARID5B PIM3 TNFAIP3 ICAM1 KDM6B BIRC3 MYC

Column: 41467_2024_52826_MOESM4_ESM.xlsx-S5-Unnamed_423
Genes (5): PDCD4 CD84 TESPA1 ZEB2 CD82

Column: 41467_2024_52826_MOESM4_ESM.xlsx-S5-Unnamed_425
Genes (7): DDX5 ATRX UTRN EIF3A KMT2C PRRC2C CFLAR

Column: 41467_2024_52826_MOESM4_ESM.xlsx-S7-Data_S7_Comparison_of_Myeloid_clusters_M0-M6_with_cancer_hallmark_metaprograms_MP1-41_genes
Genes (22): SMC4 ZWINT HMGB2 NUSAP1 AURKB TUBA1B UBE2C HMMR PRC1 MKI67 KNSTRN KIF23 TPX2 H4C3 TACC3 TOP2A KIF2C CENPE KIF20B CDK1 CENPF UBE2T

Column: 41467_2024_52826_MOESM4_ESM.xlsx-S7-Unnamed_1
Genes (38): H4C3 SLBP USP1 FEN1 CDK1 HMGB2 ATAD2 MCM3 DNMT1 ZWINT TK1 MCM6 GINS2 TYMS MCM7 RRM2 PKMYT1 TMEM106C GMNN CENPM MCM2 HELLS PCNA MYBL2 DHFR CDC45 UBE2T MCM4 CLSPN RRM1 ASF1B CDCA5 MCM5 UHRF1 CENPU DUT CHAF1A E2F1

Column: 41467_2024_52826_MOESM4_ESM.xlsx-S7-Unnamed_2
Genes (22): HMGN1 NUCB2 NME1 TK1 H2AZ1 SNRPG HSPE1 NAA38 H4C3 TUBA1B PCNA YBX1 HMGB2 LSM4 HSPD1 TUBB MCM7 MIF ANP32B SNRPB DUT TYMS

Column: 41467_2024_52826_MOESM4_ESM.xlsx-S7-Unnamed_3
Genes (13): SUZ12 SMCHD1 H1-2 H1-4 H1-5 DST SYNE2 MACF1 PCM1 ATAD2 SMC1A MT-ND6 NOP14

Column: 41467_2024_52826_MOESM4_ESM.xlsx-S7-Unnamed_5
Genes (7): VIM ENO2 PFKP DDIT4 ENO1 SLC2A1 IGFBP5

Column: 41467_2024_52826_MOESM4_ESM.xlsx-S7-Unnamed_7
Genes (12): IMPDH2 XRCC6 ILF2 DDX39A PSMC4 PRMT1 PSMD13 PRDX2 EIF4A3 CCT8 DPM1 CDC123

Column: 41467_2024_52826_MOESM4_ESM.xlsx-S7-Unnamed_8
Genes (6): PPIB SRPRB ERLEC1 ISG20 LMAN1 SRPRA

Column: 41467_2024_52826_MOESM4_ESM.xlsx-S7-Unnamed_9
Genes (5): EPCAM PPIB TIMP1 GGH CLU

Column: 41467_2024_52826_MOESM4_ESM.xlsx-S7-Unnamed_10
Genes (7): MYC NME1 IMPDH2 ABHD14B CCDC85B FBL SRM

Column: 41467_2024_52826_MOESM4_ESM.xlsx-S7-Unnamed_11
Genes (36): TIMP3 CXCL12 IGFBP5 MYL9 IGFBP4 COL6A3 COL1A2 FSTL1 ID3 NNMT FN1 VIM ACTA2 C1S LGALS1 POSTN COL6A1 BGN TPM2 COL6A2 TIMP1 LUM CALD1 SPARC PRSS23 COL3A1 DCN TAGLN COL4A2 FBLN1 IGFBP7 MMP2 C1R COL4A1 TPM1 COL1A1

Column: 41467_2024_52826_MOESM4_ESM.xlsx-S7-Unnamed_12
Genes (14): FLNA ITGB1 VIM TNC EMP3 FN1 SERPINE1 THBS1 PRSS23 LGALS1 IL32 PDLIM7 IGFBP7 TPM1

Column: 41467_2024_52826_MOESM4_ESM.xlsx-S7-Unnamed_13
Genes (14): IL32 LMNA TMSB4X S100A4 ISG15 CRIP1 RHOC EZR FLNA VIM EMP3 HSPB1 LGALS1 S100A6

Column: 41467_2024_52826_MOESM4_ESM.xlsx-S7-Unnamed_14
Genes (12): EGR1 SERPINF1 DST THBS2 C1R TIMP1 DCN SPARC IFITM1 IGFBP5 C1S SERPINH1

Column: 41467_2024_52826_MOESM4_ESM.xlsx-S7-Unnamed_15
Genes (6): TNC VIM LYST IGFBP7 EGR1 LMNA

Column: 41467_2024_52826_MOESM4_ESM.xlsx-S7-Unnamed_16
Genes (6): PSMB8 ISG20 IFITM1 ISG15 C1S C1R

Column: 41467_2024_52826_MOESM4_ESM.xlsx-S7-Unnamed_17
Genes (8): C3 LGALS1 C1R CLU NNMT C1S ISG15 CD9

Column: 41467_2024_52826_MOESM4_ESM.xlsx-S7-Unnamed_19
Genes (25): CCT2 DCTPP1 MYC HSPE1 MRTO4 DKC1 TIMM13 GNL3 ENO1 NOP16 HSPD1 NOP58 NME1 LDHB EBNA1BP2 DDX21 FABP5 PRMT1 NHP2 NUCLEOLIN SRM BZW2 NOP56 PA2G4 RUVBL1

Column: 41467_2024_52826_MOESM4_ESM.xlsx-S7-Unnamed_20
Genes (11): NME1 LGALS1 NDUFAB1 NHP2 SNRPD2 APRT PFDN2 ROMO1 LSM7 SNRPG NDUFS6

Column: 41467_2024_52826_MOESM4_ESM.xlsx-S7-Unnamed_24
Genes (8): VIM ID3 SPARC CD9 ITM2C IGFBP7 CLU AHCYL1

Column: 41467_2024_52826_MOESM4_ESM.xlsx-S7-Unnamed_27
Genes (5): ABCA2 FAM107B CNP HSPA2 BIN1

Column: 41467_2024_52826_MOESM4_ESM.xlsx-S7-Unnamed_30
Genes (5): C3 FABP5 NNMT DHCR24 AK1

Column: 41467_2024_52826_MOESM4_ESM.xlsx-S7-Unnamed_32
Genes (7): LMNA MYC EPCAM S100A6 PRDX2 REXO2 CASP3

Column: 41467_2024_52826_MOESM4_ESM.xlsx-S7-Unnamed_33
Genes (9): TPM4 TPM1 CD9 TMSB4X LAT CCND3 LGALS1 CLU PKM

Column: 41467_2024_52826_MOESM4_ESM.xlsx-S7-Unnamed_34
Genes (5): ITM2C NPDC1 ICAM3 SELL CST7

Column: 41467_2024_52826_MOESM4_ESM.xlsx-S7-Unnamed_37
Genes (9): C1S LGALS1 BGN C1R DDIT4 VCAM1 EMP3 IGFBP5 S100A6

Column: 41467_2024_52826_MOESM4_ESM.xlsx-S7-Unnamed_38
Genes (9): SLC2A1 ISG20 ISG15 LDLR FLNB LRRC8A IL32 S100A4 COL6A1

Column: 41467_2024_52826_MOESM4_ESM.xlsx-S7-Unnamed_39
Genes (10): EIF5B DST HIPK2 DDX24 IRF4 ZBTB20 MT-ND6 NUCLEOLIN ZBTB38 GLCCI1

Column: 41467_2024_52826_MOESM4_ESM.xlsx-S7-Unnamed_45
Genes (7): MYDGF CCPG1 RRBP1 CALR DNAJC3 SELENOS SLC3A2

Column: 41467_2024_52826_MOESM4_ESM.xlsx-S7-Unnamed_46
Genes (17): SLC3A2 PSAP LAMP1 SERPINA1 HEXB CTSL LAMP2 OS9 TM9SF2 GRN EPHX1 APLP2 LRPAP1 LGALS3BP ITM2B ATP6AP1 CTSA

Column: 41467_2024_52826_MOESM4_ESM.xlsx-S7-Unnamed_50
Genes (7): SDCBP CD74 C1S NINJ1 GLUL FTH1 IFIT3

Column: 41467_2024_52826_MOESM4_ESM.xlsx-S7-Unnamed_52
Genes (13): B2M TAP1 GBP1 IFI6 IFIT3 STAT1 IFI27 CXCL10 CD74 LAP3 SOD2 C1S WARS1

Column: 41467_2024_52826_MOESM4_ESM.xlsx-S7-Unnamed_53
Genes (14): IFI6 ALDH1A1 SERPING1 DHRS3 LGALS3BP C1S CD74 A2M CTSD PMP22 TMEM176A GPX3 TMEM176B PDK4

Column: 41467_2024_52826_MOESM4_ESM.xlsx-S7-Unnamed_58
Genes (5): RASSF4 PLTP APOE SLC1A3 CST3

Column: 41467_2024_52826_MOESM4_ESM.xlsx-S7-Unnamed_60
Genes (5): TNFRSF21 PTGDS P2RX7 SGK1 DLL1

Column: 41467_2024_52826_MOESM4_ESM.xlsx-S7-Unnamed_64
Genes (5): EPHX1 ALOX15B RNASE1 NPC2 SERPINA1

Column: 41467_2024_52826_MOESM4_ESM.xlsx-S7-Unnamed_65
Genes (11): SNX10 LGALS3 WIPI1 TNFRSF14 MITF ASAH1 DAB2 APOE GPNMB TIMP2 GPR137B

Column: 41467_2024_52826_MOESM4_ESM.xlsx-S7-Unnamed_66
Genes (6): BLVRB CSF2RB TFRC APOE FCGRT APOC1

Column: 41467_2024_52826_MOESM4_ESM.xlsx-S7-Unnamed_67
Genes (5): PLEK STOM FCER1G GSN MGLL

Column: 41467_2024_52826_MOESM4_ESM.xlsx-S7-Unnamed_70
Genes (7): MPP1 BMP2K CD84 SOD2 SLC40A1 PLEK ALDH1A1

Column: 41467_2024_52826_MOESM4_ESM.xlsx-S7-Unnamed_77
Genes (19): DUSP1 GADD45B MCL1 HSPA6 IER2 KLF6 HSPA1B BTG2 FOS ZFP36 SAT1 SOCS3 NFKBIZ HSPA1A PPP1R15A FOSB JUNB JUN CCNL1

Column: 41467_2024_52826_MOESM4_ESM.xlsx-S7-Unnamed_87
Genes (7): HIVEP3 ELL2 NAMPT SAMD4A VMP1 ZYX SLC4A7

Column: 41467_2024_52826_MOESM4_ESM.xlsx-S7-Unnamed_88
Genes (11): TYMP IFI44 TNFSF10 PLSCR1 GBP2 IFI44L GBP1 OAS1 PARP9 STAT1 PARP14

Column: 41467_2024_52826_MOESM4_ESM.xlsx-S7-Unnamed_89
Genes (6): PIM1 PFKFB3 NAMPT ARID5B FOSL2 CCL2

Column: 41467_2024_52826_MOESM4_ESM.xlsx-S7-Unnamed_95
Genes (7): ZMYM2 DOCK10 VCAN KLHL24 BAZ2B BTG2 MAP3K1

Column: 41467_2024_52826_MOESM4_ESM.xlsx-S7-Unnamed_100
Genes (6): TNFSF13B FOS KLF6 CSF3R ZFP36L2 GLIPR1

Column: 41467_2024_52826_MOESM4_ESM.xlsx-S7-Unnamed_102
Genes (5): ZMYND8 BMP2K PLEK ZEB2 MPP1

Column: 41467_2024_52826_MOESM4_ESM.xlsx-S7-Unnamed_104
Genes (9): PNISR SON DDX5 UTRN AKAP9 CFLAR LUC7L3 FNDC3B KMT2C

Column: 41467_2024_52826_MOESM4_ESM.xlsx-S7-Unnamed_105
Genes (47): HMGB2 KNSTRN CENPF STMN1 MAD2L1 CKS2 PLK1 ARL6IP1 DEPDC1 CDC20 CENPE TPX2 KIF20B HMMR PBK KIF23 CENPA CDCA8 CCNB2 CDK1 CKS1B GTSE1 CENPW ZWINT ASPM KPNA2 UBE2C CDKN3 NUF2 ECT2 AURKB H4C3 CCNB1 TOP2A BIRC5 UBE2T CDCA3 MKI67 TUBA1B PTTG1 NUSAP1 CCNA2 KIF2C DLGAP5 TACC3 SMC4 PRC1

Column: 41467_2024_52826_MOESM4_ESM.xlsx-S7-Unnamed_106
Genes (45): RAD51AP1 CLSPN RRM1 UBE2T CENPK DNMT1 SLBP TMEM106C CDC45 RRM2 UHRF1 H4C3 ORC6 CENPM DHFR USP1 CDCA4 CDK1 CDC6 MCM2 HELLS PCNA GINS2 E2F1 ASF1B TYMS MCM4 CENPU MCM3 CDCA5 GMNN PKMYT1 RFC4 TK1 MCM7 ATAD2 MYBL2 ZWINT MCM6 MCM5 MAD2L1 HMGB2 CHAF1A DUT FEN1

Column: 41467_2024_52826_MOESM4_ESM.xlsx-S7-Unnamed_107
Genes (34): NME1 IFT25 HMGB2 YBX1 ANP32B H2AZ1 TUBA1B MCM7 MIF SLIRP HNRNPA2B1 SNRPB NUCB2 TYMS SUMO2 CKS1B SIVA1 TUBB STMN1 HMGN1 TK1 HSPD1 SNRPG COX8A SNRPD1 NAA38 PCNA SLC25A5 H4C3 LSM4 HSPE1 ANAPC11 ERH DUT

Column: 41467_2024_52826_MOESM4_ESM.xlsx-S7-Unnamed_108
Genes (16): BAZ1B MT-ND6 SMC1A H1-4 KMT2A PCM1 SMARCA5 H1-2 ATAD5 SYNE2 SPEN H1-5 ATAD2 SUZ12 MSH6 NOP14

Column: 41467_2024_52826_MOESM4_ESM.xlsx-S7-Unnamed_109
Genes (6): DNAJA1 RASD1 HSPH1 TOB1 ID2 DDIT4

Column: 41467_2024_52826_MOESM4_ESM.xlsx-S7-Unnamed_110
Genes (7): PFKP FAM162A ENO1 DDIT4 ENO2 SLC2A1 COXFA4L2

Column: 41467_2024_52826_MOESM4_ESM.xlsx-S7-Unnamed_111
Genes (7): YARS1 CEBPG DDIT4 EIF1B PSAT1 TRIB3 HSPA9

Column: 41467_2024_52826_MOESM4_ESM.xlsx-S7-Unnamed_112
Genes (26): CCNB1 PSMC4 PRDX2 EIF4A3 ECH1 CDC123 DDX39A EIF3I DPM1 NUP37 IMPDH2 PSMB1 ILF2 PRMT1 TUBB4B PCMT1 PSMD13 PSMA3 NDUFA9 CCT8 MCTS1 XRCC6 PSMA4 SNRPB2 POLR2G PSME2

Column: 41467_2024_52826_MOESM4_ESM.xlsx-S7-Unnamed_113
Genes (5): SELENOK SRPRB PPIB ISG20 CDK2AP2

Column: 41467_2024_52826_MOESM4_ESM.xlsx-S7-Unnamed_114
Genes (6): PPIB CLU EPCAM EPRS1 GGH PIGT

Column: 41467_2024_52826_MOESM4_ESM.xlsx-S7-Unnamed_115
Genes (21): SRM LYRM4 NME1 H2AC25 ABHD14B NOA1 SLC27A5 EIF3M EIF3D NOB1 CCDC85B EXOSC5 EIF4B FBL IGBP1 IMPDH2 APEX1 ZNF581 CCNG1 MYC AHCY

Column: 41467_2024_52826_MOESM4_ESM.xlsx-S7-Unnamed_117
Genes (5): IL32 LGALS1 ITGA3 IGFBP6 PRSS23

Column: 41467_2024_52826_MOESM4_ESM.xlsx-S7-Unnamed_118
Genes (14): MDK LGALS1 TMSB4X PLP2 RHOC STMN1 IL32 S100A6 HSPB1 EZR SH3BGRL3 CLIC1 CRIP1 S100A4

Column: 41467_2024_52826_MOESM4_ESM.xlsx-S7-Unnamed_124
Genes (30): ODC1 DDX21 FABP5 TIMM13 SNRPD1 NOP58 MRTO4 NOP56 HSPE1 DKC1 GNL3 PA2G4 CMSS1 MYC SLIRP RUVBL1 DCTPP1 HSPD1 ENO1 EBNA1BP2 NOP16 SRM NHP2 NME1 NUCLEOLIN GPATCH4 PRMT1 LDHB C1QBP CCT2

Column: 41467_2024_52826_MOESM4_ESM.xlsx-S7-Unnamed_125
Genes (24): LSM7 NME1 NDUFS6 COX17 NDUFAB1 COX6B1 SNRPG NDUFA7 PFDN2 NDUFB1 ROMO1 SLIRP APRT SNRPD2 NDUFA3 NDUFB2 NDUFA1 NEDD8 NHP2 H3-3A NDUFB8 LGALS1 UQCR10 NDUFS5

Column: 41467_2024_52826_MOESM4_ESM.xlsx-S7-Unnamed_126
Genes (5): NCOA7 ARL5B DDX21 MYC PHLDA1

Column: 41467_2024_52826_MOESM4_ESM.xlsx-S7-Unnamed_129
Genes (5): ITM2C CLU MT3 CD9 PSAT1

Column: 41467_2024_52826_MOESM4_ESM.xlsx-S7-Unnamed_131
Genes (6): SCD5 CNP ACAT2 FDFT1 DHCR7 PSAT1

Column: 41467_2024_52826_MOESM4_ESM.xlsx-S7-Unnamed_133
Genes (5): FGFBP3 GLCCI1 TANC2 RAB3IP SPRY4

Column: 41467_2024_52826_MOESM4_ESM.xlsx-S7-Unnamed_137
Genes (12): HMBS TFR2 EPCAM CAST CASP3 REXO2 MPC2 ANK1 PRDX2 FBXO7 MYC S100A6

Column: 41467_2024_52826_MOESM4_ESM.xlsx-S7-Unnamed_138
Genes (9): CD9 LGALS1 TMSB4X PBX1 CLU TPM4 LAT PKM CCND3

Column: 41467_2024_52826_MOESM4_ESM.xlsx-S7-Unnamed_139
Genes (6): SRGN NPDC1 CST7 MDK ICAM3 ITM2C

Column: 41467_2024_52826_MOESM4_ESM.xlsx-S7-Unnamed_141
Genes (6): PBX1 RAB37 ATP6V0A2 PDCD4 CASP3 HPGDS

Column: 41467_2024_52826_MOESM4_ESM.xlsx-S7-Unnamed_143
Genes (6): FKBP5 LGALS1 MT3 PLP2 S100A6 DDIT4

Column: 41467_2024_52826_MOESM4_ESM.xlsx-S7-Unnamed_144
Genes (7): S100A4 IL32 FLNB LRRC8A ISG20 SLC2A1 LDLR

Column: 41467_2024_52826_MOESM4_ESM.xlsx-S7-Unnamed_145
Genes (13): ZBTB20 EPRS1 NUCLEOLIN PRRC2C EIF3A GLCCI1 EIF5B IRF4 ZBTB38 MT-ND6 KMT2A HNRNPU HIPK2

Column: 41467_2024_52826_MOESM4_ESM.xlsx-S7-Unnamed_146
Genes (23): GADD45B HSPA1B IER3 JUNB KLF4 RHOB IRF1 NFKBIA SOCS3 KLF6 HSPA1A BTG2 IER2 ZFP36 FOSB EGR1 KLF10 FOS MCL1 TRIB1 EGR2 DUSP1 NFKBIZ

Column: 41467_2024_52826_MOESM4_ESM.xlsx-S7-Unnamed_147
Genes (7): MT2A VIM ENO1 SLC16A3 MT1X NDRG1 S100A10

Column: 41467_2024_52826_MOESM4_ESM.xlsx-S7-Unnamed_148
Genes (8): XBP1 WARS1 GADD45B HSPA5 TXNIP CEBPB BTG1 UPP1

Column: 41467_2024_52826_MOESM4_ESM.xlsx-S7-Unnamed_150
Genes (6): MYDGF SLC35B1 DNAJC3 CKAP4 HSPA5 MANF

Column: 41467_2024_52826_MOESM4_ESM.xlsx-S7-Unnamed_151
Genes (10): TIMP1 ATP6AP2 APLP2 OS9 APP TM9SF2 GRN SERPINA1 HSPA5 CTSA

Column: 41467_2024_52826_MOESM4_ESM.xlsx-S7-Unnamed_152
Genes (5): EIF2A LTA4H OXA1L HSD17B11 RGS10

Column: 41467_2024_52826_MOESM4_ESM.xlsx-S7-Unnamed_153
Genes (5): LGALS1 TIMP1 VIM TSC22D3 FN1

Column: 41467_2024_52826_MOESM4_ESM.xlsx-S7-Unnamed_154
Genes (8): LGALS1 PLAUR THBS1 FN1 EMP3 VIM FLNA MT2A

Column: 41467_2024_52826_MOESM4_ESM.xlsx-S7-Unnamed_155
Genes (18): VIM CLIC1 S100A11 FLNA ANXA2 S100A4 EMP3 ISG15 MYADM S100A6 RAB11FIP1 KLF6 ANXA1 LGALS1 SH3BGRL3 PLP2 S100A10 TAGLN2

Column: 41467_2024_52826_MOESM4_ESM.xlsx-S7-Unnamed_156
Genes (8): TIMP1 IFIT3 TXNIP SOCS3 SDCBP FTH1 PNRC1 EGR1

Column: 41467_2024_52826_MOESM4_ESM.xlsx-S7-Unnamed_157
Genes (12): ACTN1 LYST ANXA2 ZYX BCAT1 IL1RAP CD44 EGR1 CLIC4 ANXA1 NAMPT VIM

Column: 41467_2024_52826_MOESM4_ESM.xlsx-S7-Unnamed_158
Genes (14): TNFSF10 IFIT3 ISG15 SOD2 PLSCR1 GBP1 IFI44L TYMP MX1 IFITM3 WARS1 GBP2 IFI44 CXCL10

Column: 41467_2024_52826_MOESM4_ESM.xlsx-S7-Unnamed_159
Genes (9): ANXA1 IFITM2 LGALS1 S100A10 ARPC1B ISG15 MT1X MT2A IFITM3

Column: 41467_2024_52826_MOESM4_ESM.xlsx-S7-Unnamed_160
Genes (5): S100A8 S100A9 SERPINB1 ANXA1 IL1RN

Column: 41467_2024_52826_MOESM4_ESM.xlsx-S7-Unnamed_162
Genes (5): LGALS1 UBL5 PET100 H3-3A NDUFA3

Column: 41467_2024_52826_MOESM4_ESM.xlsx-S7-Unnamed_163
Genes (13): TRIB1 PLAUR KDM6B MYADM TNFAIP3 MIDN PIM1 IER3 FOSL2 ITPKC ANXA1 NAMPT CSRNP1

Column: 41467_2024_52826_MOESM4_ESM.xlsx-S7-Unnamed_166
Genes (5): IFITM3 MT1X MT2A VIM ZFP36

Column: 41467_2024_52826_MOESM4_ESM.xlsx-S7-Unnamed_169
Genes (7): PNRC1 BTG1 BTG2 TXNIP MAP3K1 BAZ2B VCAN

Column: 41467_2024_52826_MOESM4_ESM.xlsx-S7-Unnamed_174
Genes (10): VASP CD36 PIM1 FLI1 PPIF TGFB1 FCER1G LGALS1 ACTN1 FERMT3

Column: 41467_2024_52826_MOESM4_ESM.xlsx-S7-Unnamed_175
Genes (14): KLF6 CD44 SELL ZFP36L2 SRGN CSF3R SERPINB1 LYZ CD52 PLAC8 TSC22D3 MBOAT7 FOS GLIPR1

Column: 41467_2024_52826_MOESM4_ESM.xlsx-S7-Unnamed_177
Genes (5): SOD2 IL1B CPPED1 ZEB2 CD82

Column: 41467_2024_52826_MOESM4_ESM.xlsx-S7-Unnamed_178
Genes (14): KLF4 S100A6 TSC22D3 CEBPB IER2 EMP3 VCAN ZBTB16 MT2A ANXA1 FKBP5 MT1X PLP2 LGALS1

Column: 41467_2024_52826_MOESM4_ESM.xlsx-S7-Unnamed_179
Genes (10): RAB11FIP1 IL1RN PLAUR ISG15 ANXA1 SLC16A3 KLF2 MT1X CD55 S100A4

Column: 41467_2024_52826_MOESM4_ESM.xlsx-S7-Unnamed_183
Genes (25): FOSB HSPA1A ZFP36 DUSP1 FOS IER3 KLF6 SAT1 RHOB JUNB CCNL1 KLF4 IER2 JUN NR4A1 TRIB1 HSPA6 BTG2 GADD45B PPP1R15A EGR1 MCL1 CITED2 HSPA1B SOCS3

Column: 41467_2024_52826_MOESM4_ESM.xlsx-S7-Unnamed_188
Genes (5): ITM2B LAPTM4A CTSL EPHX1 APLP2

Column: 41467_2024_52826_MOESM4_ESM.xlsx-S7-Unnamed_190
Genes (5): A2M TGFBI TSC22D3 TPM1 TCF4

Column: 41467_2024_52826_MOESM4_ESM.xlsx-S7-Unnamed_191
Genes (5): TGM2 TGFBI ITGAV PLAU TPM1

Column: 41467_2024_52826_MOESM4_ESM.xlsx-S7-Unnamed_193
Genes (8): DST CCL2 CD74 TXNIP EGR1 NINJ1 SOCS3 SERPINF1

Column: 41467_2024_52826_MOESM4_ESM.xlsx-S7-Unnamed_194
Genes (9): ANXA1 ZYX LMNA NAMPT EGR1 BCAT1 SLC4A7 VMP1 NRP2

Column: 41467_2024_52826_MOESM4_ESM.xlsx-S7-Unnamed_196
Genes (7): DHRS3 ALDH1A1 CD74 PMP22 ANXA1 A2M PDK4

Column: 41467_2024_52826_MOESM4_ESM.xlsx-S7-Unnamed_198
Genes (8): IER3 NAMPT ICAM1 ANXA1 TRIB1 FOSL2 PFKFB3 CCL2

Column: 41467_2024_52826_MOESM4_ESM.xlsx-S7-Unnamed_201
Genes (5): CST3 ZFP36 PLTP RASSF4 APOE

Column: 41467_2024_52826_MOESM4_ESM.xlsx-S7-Unnamed_204
Genes (8): MXD4 TXNIP MAP3K1 MTSS1 BTG2 GOLGB1 PEAK1 BAZ2B

Column: 41467_2024_52826_MOESM4_ESM.xlsx-S7-Unnamed_207
Genes (5): DAB2 CAPN3 TBC1D16 APOE GPR137B

Column: 41467_2024_52826_MOESM4_ESM.xlsx-S7-Unnamed_208
Genes (5): UBAC1 APOE FCGRT BLVRB LMNA

Column: 41467_2024_52826_MOESM4_ESM.xlsx-S7-Unnamed_210
Genes (7): GLIPR1 CFD CD74 FOS KLF6 TSC22D3 ZFP36L2

Column: 41467_2024_52826_MOESM4_ESM.xlsx-S7-Unnamed_212
Genes (6): PDCD4 SLC40A1 ZEB2 BMP2K ALDH1A1 CD84

Column: 41467_2024_52826_MOESM4_ESM.xlsx-S7-Unnamed_214
Genes (9): KLF4 IER2 VCAM1 TSC22D3 ZBTB16 PMP22 ANXA1 TGFBI CEBPB

Column: 41467_2024_52826_MOESM4_ESM.xlsx-S7-Unnamed_216
Genes (6): GOLGB1 DST SON ANKRD12 DDX5 LUC7L3

Column: 41467_2024_52826_MOESM4_ESM.xlsx-S7-Unnamed_219
Genes (20): SLK SENP6 SPEN BAZ1B DST ZMYM4 MACF1 BDP1 SUZ12 ARGLU1 RIF1 KMT2A ZNF638 ASH1L CLINT1 SMARCA5 GOLGB1 CEP350 TRIM44 PHF3
